Gene lists read by software from the paper's tables and supplementary files (Rummagene). Names were converted to human gene symbols, whatever the organism studied; row order is not kept.

Genes (145): CHRM2, CXCL11, IL1A, COL3A1, F3, HRH1, ADRA2C, CLDN4, PCNA, KDR, TYR, NCOA1, CHUK, KCNH2, IL4, IFNG, IKBKB, NR1I3, CHRM5, RELA, TP53, NFE2L2, AHSA1, OPRD1, HAS2, HSF1, CA2, RUNX1T1, CAV1, CHRNA7, RASA1, CCNA2, CHEK1, PRKCA, DCAF5, BCL2L1, SLC6A3, NR3C2, PON1, PTGS2, NCF1, OPRM1, MMP3, ADRB1, PGR, GSTM2, ESR1, PTGES, DIO1, SERPINE1, SELE, MCL1, HSPB1, ELK1, IGFBP3, MAPK8, PPARD, TOP1, SOD1, IL1B, CHRM1, CYP1A1, IRF1, AHR, MAOB, CDKN1A, ERBB2, ADRA1D, SLPI, RAF1, RB1, NFKBIA, ACHE, RASSF1, MET, NOS2, GSTM1, ERBB3, NCOA2, CYP1B1, GJA1, SPP1, AR, IL6, ADRA2B, BAX, PCOLCE, PRKCB, ADRB2, MYC, THBD, SLC6A4, PTPN1, NPEPPS, PPARG, RUNX2, PPARA, RXRA, MAOA, ACACA, CHEK2, NKX3-1, MDM2, DRD1, CHRNA2, NR1I2, IL2, MAPK1, E2F2, STAT1, DUOX2, TOP2A, BCL2, GRIA2, ADRA1B, SLC6A2, ODC1, PTGS1, ADCY2, PSMD3, NUF2, HSP90AA1, EGFR, AKT1, SCN5A, HK2, CCNB1, MAP2, IL10, AKR1C3, E2F1, CHRM4, ADRA1A, CCND1, GSK3B, BIRC5, ADRA2A, DRD2, SLC2A4, NR3C1, HIF1A, ICAM1, PDE10A, PRKACA, CHRM3
Column: Table2.xlsx-Sheet1-Gene_Name

Genes (28): TGFBR1, MC1R, JUN, WNT1, DCN, IL6, IL10, CTNNB1, PTK2, WNT5A, MT-CO1, WNT6, WNT4, WNT3A, SIRT1, PIK3CA, PIK3CG, IFNA1, TGFB1, POMC, WNT7A, WNT3, TIMP1, AGT, ANGPT2, VEGFA, WNT2, MMP1
Column: Table3.xlsx-Sheet1-DisGeNet

Genes (352): PTH1R, STXBP3, DRP2, SNTB1, ANGPT2, SLC22A5, MAP3K20, FKBP1B, VAMP7, DHX16, CRHR1, CCN2, IHH, NDUFS2, IL10, WNT3A, BMP6, SARS1, CRTAP, SGCG, CATSPERT, EGFR, TGFB1, HLA-DQB1, PRG3, PIK3CA, NPM1, NFKB1, STXBP2, TNNT2, EYA4, GYG1, NDNF, SLC26A2, NGFR, PDCD1, COA5, MAPK1, COA6, MYBPC3, GATB, TGFBR1, PPBP, CD36, ELANE, CAMTA2, HDAC3, SLC9A1, JUN, SYK, CTNNB1, NDUFAF4, ITGAM, NDUFA2, LETM1, WNT5A, TIMP1, SNTB2, QRICH1, ESR1, ANXA3, MYOZ2, PLA2G1B, KLHL24, ADGRL4, BEST1, PLA2G2E, AKAP1, FBXO30, FGFR3, TRIM63, WNT6, IBSP, CYTL1, GUSB, LMNA, SSPN, NEFL, DTNA, SOS1, FKRP, REN, NOCT, PRTN3, VEGFA, CSF1R, POU4F2, TGFB2, ATP6V1A, ADAMTS12, SNTG1, STEAP1, FASTKD2, NRAS, CTSK, NTF4, COL7A1, NDUFA10, ATN1, CAMK2N1, NTF3, ADGRL3, DSP, DMPK, DEFA3, MIB2, DNAJB4, MANF, MRPS22, PLEKHG4, OCLN, NCF4, MYO1F, AZU1, OBSCN, FGFR4, ACTC1, PLA2G4A, COL12A1, PRDM16, CORIN, CTF1, PHF14, SAA1, XIRP2, MRPL44, ITPR3, SMN1, VARS2, MATN3, BOLA3, IL17C, PPA2, KIF20A, IL1B, FBXL4, DLD, IL6ST, FSIP2, HLA-DRB1, DMD, IGF1, EDN1, TPM1, FLACC1, PIK3CG, PKP2, GFRA2, WNT1, MT-CO1, DSG2, QRSL1, ALS2, HSPG2, P2RX4, FCER1G, DES, EVC, HDAC2, COL10A1, PRPH2, SNTG2, GTF2H5, ANGPTL8, EPAS1, TNFAIP3, ABTB1, TRO, NDUFS4, AGT, WNT4, MC1R, PLN, MYH6, CNTFR, NTRK1, RAC1, FGF1, NENF, BMP10, SGCE, FNIP1, CKLF, RAPH1, SLC22A4, CX3CL1, HPGD, INPP5D, CRHR2, RUNX2, WNT2, CARF, PPT1, BEST2, EDN3, SGCD, IDUA, ATAD3A, NTRK2, SPRED2, SGCB, ARTN, TNNC1, MYO6, EDN2, ADGRG6, CXCL8, SPARC, NNT, GDNF, DSC2, BEST3, WNT3, MITF, CXCL3, MYL3, HAPLN1, CD244, ACTA1, PRKG2, KY, ITGB2, PDGFRB, PREX1, CYBA, COQ2, FKBP14, DARS2, SLC22A17, S100A12, SMAD1, RIT1, SLC25A20, PGM5, LPAR3, UTRN, OPA1, CCL2, PURA, SMAD5, NPPB, SLC25A4, AGL, ADAM17, PPP3CA, FLNC, TOR1AIP1, LIAS, TLR3, YWHAG, ADAM15, KLF15, PTK2, MYH7, MSTN, ACTN2, IFNA1, PRKCA, SLCO2A1, GFRA1, CLCF1, DCN, NCF1, NFKBIL1, NEXN, MLIP, SIRT1, PPP1R21, TROAP, MAP3K7, ACAD9, ANTXR2, MAGEE1, MRPL3, B4GALT7, SRF, PSMB8, LRPPRC, MTPN, GLB1, FBXL7, NCF2, GSK3B, HADH, PTN, GNAI2, IKZF1, POMC, MMP8, ACE, CYB5R4, KCNH1, GAB1, CNTF, POLR1A, LIFR, FGF2, MTO1, NEB, ITGA1, SLC30A10, CAV3, CDKN1A, ATG7, EDIL3, RAF1, IL6, FGF18, KIF1B, AQP1, AOAH, PTPN22, LMOD2, DAG1, MRPS14, PRAM1, AKT3, CD44, MRAS, CDNF, SNTA1, MFN2, MYL2, ADGRL1, LMCD1, AARS2, TTN, BDNF, TAPT1, NTRK3, LCN2, IFT172, ADGRL2, SPEG, GATA4, DMWD, TEF, IL6R, NR1I3, IFNG, GLRX3, CXCR2, ILK, WNT7A, PRG4, POU5F1, SGCA, SDHA, MPZ, HDAC4, BEST4, MMP1
Column: Table3.xlsx-Sheet1-GeneCards

Genes (195): SLC30A10, MFN2, FGF1, PDCD1, FASTKD2, REN, ADGRG6, SRF, IBSP, SLC26A2, HDAC3, MPZ, HAPLN1, PIK3CG, CTSK, EDIL3, COA5, PURA, SLCO2A1, SLC25A4, AGT, ACAD9, PPA2, GAB1, SMN1, PLN, PPT1, FKBP1B, ESR1, MAP3K20, AARS2, DHX16, FNIP1, POLR1A, MYO6, LPAR3, RAF1, MATN3, COL7A1, POU5F1, COL10A1, FLNC, ITGA1, NOCT, MIB2, CSF1R, STEAP1, KY, AGL, LRPPRC, COA6, NDUFAF4, GSK3B, PSMB8, NDUFS4, MRPS14, LMOD2, TLR3, SLC25A20, SLC9A1, HLA-DQB1, CYB5R4, CAV3, VARS2, CD36, NDUFA2, PIK3CA, TRIM63, FBXO30, COQ2, CYTL1, FBXL7, RUNX2, CD244, NFKB1, FGF2, LETM1, MRPL44, FKBP14, MYL3, BOLA3, EPAS1, NEXN, RIT1, SGCD, SMAD5, CORIN, LIAS, HADH, GLB1, MRAS, SPARC, GTF2H5, KLF15, EYA4, HSPG2, PHF14, NDUFA10, PRPH2, SPEG, QRICH1, LMNA, XIRP2, IFT172, SOS1, KLHL24, VEGFA, PRDM16, ADAM15, CDKN1A, YWHAG, IDUA, TNNT2, HDAC2, NR1I3, NPPB, FGFR4, SPRED2, ATP6V1A, PRKG2, CAMK2N1, SARS1, MYOZ2, COL12A1, HDAC4, DLD, CRTAP, IL10, SMAD1, NPM1, TNNC1, BMP6, NFKBIL1, PPP3CA, NDUFS2, HPGD, QRSL1, MRPS22, GNAI2, FBXL4, GATB, ACTA1, MITF, ANTXR2, MLIP, ADAMTS12, GUSB, DARS2, PDGFRB, KIF20A, ACTN2, SLC22A5, PLA2G4A, OPA1, MRPL3, ABTB1, GYG1, FGF18, NNT, HLA-DRB1, IHH, FGFR3, NEB, POU4F2, TTN, ATG7, SLC22A4, PTH1R, TAPT1, PPP1R21, PTPN22, EVC, TOR1AIP1, SDHA, PRG4, DES, KIF1B, MTO1, OBSCN, B4GALT7, CCN2, DNAJB4, RAC1, KCNH1, EGFR, AKT3, TNFAIP3, ITPR3, FSIP2, MAP3K7, BMP10, PLA2G2E, OCLN, NRAS, ATAD3A
Column: Table3.xlsx-Sheet1-OMIM

Genes (129): NCF1, LIFR, EDN2, NTRK1, CNTF, UTRN, LMCD1, SLC22A17, GFRA1, IFNG, CTF1, CKLF, PRAM1, ELANE, SGCE, CX3CL1, CDNF, EDN3, ATN1, HDAC4, DMWD, STXBP3, ANXA3, DMPK, PTN, AOAH, MANF, CXCR2, PLA2G1B, ACE, BEST2, MAGEE1, ADAM17, MMP8, CRHR2, SNTB1, SNTG2, SGCB, IL6ST, NTRK2, NDNF, MTPN, CYBA, FKRP, ADGRL1, EDN1, NCF4, GLRX3, TEF, PPBP, PRG3, PRKCA, PREX1, BEST4, NTF4, SGCA, ADGRL2, CAMTA2, CD44, STXBP2, TROAP, CARF, TGFB2, SYK, DMD, AKAP1, IL6, FCER1G, NTRK3, CXCL8, BMP10, MYO1F, IGF1, RAPH1, AZU1, PRTN3, CLCF1, DEFA3, ADGRL3, ITGB2, AGT, BEST3, INPP5D, GDNF, P2RX4, SGCG, FLACC1, CNTFR, ITGAM, BEST1, SNTG1, SNTA1, SGCD, DRP2, IL6R, DAG1, CAV3, NENF, BDNF, LCN2, NEFL, MSTN, PLEKHG4, IKZF1, TRO, GFRA2, CCL2, SAA1, NCF2, MYH6, ITGA1, CATSPERT, IL1B, MIB2, ALS2, ADGRL4, SNTB2, IL17C, DTNA, NGFR, S100A12, ARTN, CXCL3, NTF3, ANGPTL8, CRHR1, PGM5, SSPN, VAMP7
Column: Table3.xlsx-Sheet1-PharmGKB

Genes (103): E2F2, BCL2L1, TYR, DRD2, HSF1, ODC1, SLC2A4, TOP2A, DCAF5, SLC6A4, NPEPPS, ADRA2C, NFKBIA, CHRM3, AR, CHRM5, PDE10A, DIO1, AHSA1, ACACA, CHRM1, OPRD1, BAX, NKX3-1, ADRA1A, HK2, HSP90AA1, ADRA1B, DUOX2, MMP3, CA2, HSPB1, HRH1, ACHE, ADRA2B, PRKCB, RELA, NOS2, PSMD3, GRIA2, PRKACA, RUNX1T1, ERBB2, AKR1C3, PON1, RXRA, GSTM1, PTGES, COL3A1, CCNB1, MET, PGR, NUF2, CHRM2, RASA1, F3, IRF1, PTPN1, MDM2, OPRM1, CHUK, IGFBP3, AHR, HAS2, SLPI, CHEK1, CYP1A1, ADRB1, RB1, SLC6A2, SCN5A, DRD1, SLC6A3, IL2, CLDN4, PCOLCE, STAT1, ELK1, ADCY2, CHRNA7, MAOA, CHRM4, E2F1, MAP2, CXCL11, RASSF1, IL4, NR1I2, NCOA1, CYP1B1, ADRA1D, ERBB3, SELE, ADRA2A, TOP1, GSTM2, PPARA, KCNH2, IKBKB, NR3C2, NCOA2, CHEK2, CHRNA2
Column: Table4.xlsx-Sheet1-SHO-Associated_Unique_Genes

Genes (566): PPA2, COL7A1, PPT1, EPAS1, CHRFAM7A, GLB1, SPARC, LIFR, ANXA3, VAMP7, BMP2, IL6R, ACTA2, DPT, COL5A1, SGCE, PPP1R21, TGM2, DEFA3, ACTA1, DRP2, XIRP2, RNASE3, TNFAIP3, ARTN, PKP2, NOTCH1, AGL, MAP2K7, MTO1, TOR1AIP1, SIRT6, FKBP1B, MMP7, MRPS22, MMP13, MYO1F, ITGAV, DMPK, KRT17, ACP3, LGALS3, SLC2A1, IL10RA, CCN2, KRT14, CXCR3, TGFB1I1, DARS2, PLOD1, TP63, SLC25A4, CCL2, NPPB, IGFALS, CFTR, ANGPTL8, PDPN, KRT10, OCLN, CEACAM5, TGFB1, TGFBR1, CALCA, SLC25A20, SYK, IFNA1, SNTG2, PRPH2, TROAP, FAS, AKAP1, AHSG, IHH, KLK3, PPBP, PLAU, PURA, EYA4, TRPM7, GUSB, ACTG1, MYO6, ZEB2, FBP1, CLCF1, PHF14, ITGA5, ATAD3A, DAG1, NTRK3, CNTF, WNT5A, CDNF, TNF, MRAS, ACTG2, KRT19, OBSCN, MYL3, NCAM1, SPRED2, PDCD1, THY1, CNGA3, SMN1, KLF15, CYTL1, S100B, SIRT7, DSG2, NPY, PIEZO1, SMAD3, POU5F1, HGF, IL17RA, NDUFS2, BDNF, PGM5, ADGRL1, ADAM17, DTNA, PDE6A, NOS3, LOX, VCAN, SAA1, CX3CL1, PSMB8, POMC, SFRP2, FBXO30, HSPG2, CORIN, TGFB3, RDH12, TNFRSF10C, NTF4, MAPK14, DKK1, TGFB2, SLCO2A1, MAPK3, CXCL3, ACTC1, ARGLU1, EGF, MAP1LC3A, JAG1, KIF20A, TNNC1, TRPV4, BAMBI, PRG4, LIAS, COMT, CTNNB1, ATN1, HABP2, CTF1, NEFL, DES, NDUFAF4, IFNA2, B4GALT7, FGF18, SMAD7, BEST4, NFKB1, GYG1, CX3CR1, CD36, S100A8, LMCD1, OPA1, KLHL24, TAPT1, LPAR3, MAP3K20, PTEN, MYL2, MSTN, PLA2G1B, FNIP1, MTOR, MRPS14, SRF, CDKN2A, CAMK2N1, FASTKD2, GZMB, P2RX4, CDKN1B, NEB, CSF2, SNTB2, NNT, SOX10, AOAH, FLNA, PRTN3, ELN, PECAM1, WNT3A, GNAI2, IMPG2, CD248, FLII, NDUFS4, LMOD2, DDR2, MITF, SLC22A4, HOXB9, LGALS7, LUM, YAP1, NPM1, COL10A1, SLC22A17, SNTB1, BECN1, BRCA2, SSPN, MAGEE1, PDGFA, NTF3, ADAM15, CATSPERT, SGCD, PRKG2, ADGRG6, LETM1, COQ2, REN, DIABLO, HLA-DRB1, MMP1, CAMTA2, TLR4, LSP1, MMP8, RPE65, MRPL44, PIK3CA, MMP9, EDIL3, DMD, STAT3, DLK1, ITGA1, BMP5, ADAMTS12, IFT172, NREP, NTRK2, STXBP2, PLA2G4A, FGF1, USP7, MYOZ2, TNNT2, BMP6, LTA, PTPN22, ACTN2, SLC30A10, AGT, ACAD9, AGTR2, CD68, BMP10, WNT4, CD34, TRIM63, IVL, CRTAP, DCN, SNTG1, NEXN, ADAMTS14, TGIF1, KCNN4, MYH6, LMNA, C1R, MPZ, VIP, ETFB, NRAS, DHX16, SGCA, NRG1, ITGB2, MT-CO1, SYNE2, CNTFR, CRP, BEST1, LTBP2, NDUFA10, HAPLN1, CDKN1C, SDHA, TEF, TRPV3, BEST3, PRDM16, TIMP1, FRS2, XDH, USP4, TNFRSF10B, MAG, CYBA, COA5, CASP1, GREM1, NFKBIL1, SLC22A5, ADGRL3, GDNF, SGCG, EDN1, WNT7A, NAGLU, FBXL7, ITPR3, PTK2B, INPP5D, DLD, GAB1, JUN, VIM, FBXL4, TRO, S100A1, COL1A1, TAC1, IL17C, NES, NDNF, EDN3, PRG3, BOLA3, HIF1AN, WNT6, EDN2, EVC, ANTXR2, KITLG, ITGB1, ABTB1, SGCB, DSP, MYH7, TGFBR2, SKP2, CRHR2, CD244, UTRN, TCP1, TTN, F2, MYH8, FLG, CERKL, CAV3, HADH, KLF4, ITGA3, AFP, HPGD, TNC, ELANE, KRT16, HDAC2, LRPPRC, AGTR1, ALS2, PLA2G2E, MLIP, TMSB4X, MECP2, HOXA9, YWHAG, DPP4, PPP3CA, SMAD1, CXCR2, ACE, TLR3, TUG1, TPM1, CASP3, NGFR, VEGFA, SRC, MAP2K4, LCN2, ADGRL4, WNT1, HYI, MAF, IL15, FGFR3, MC1R, KRT6A, HMGB1, INS, GFRA2, VARS2, THBS1, MEF2A, ABCC1, KRT5, GATA4, PDGFB, POSTN, PLEKHG4, HLA-DQB1, RIT1, NENF, MMP16, FOXO1, SPEG, PLN, BEST2, IL11, AKT3, FCER1G, TIMP2, CRHR1, MFN2, FGFR4, SLC9A1, GPR50, USP15, TNFAIP6, HDAC3, PTPN5, MTPN, TRPC3, RHO, MRPL3, FN1, PTK2, IDUA, ADGRL2, NDUFA2, COL5A2, FOS, ABCA4, CTSK, DMWD, AARS2, FKBP10, RAPH1, IGF1R, QRSL1, COL12A1, ITGAM, CYB5R4, ALB, AZU1, FGF2, COA6, GATB, S100A12, GLRX3, VPS39, SERPINB5, SNTA1, SPHK2, IGF1, WNT3, STEAP1, CARF, NTRK1, KY, SOD2, PIK3CG, F13A1, FLACC1, RAC1, HDAC4, THBS4, SERPINH1, SMURF2, SMAD5, ATP6V1A, FBN1, MAPK7, NCF4, P4HTM, POLR1A, SLC3A1, BMP1, FLNC, CDH5, SIRT1, KCNH1, ILK, MYOCD, COL1A2, PTH1R, GALNS, NCF2, FKBP14, FKRP, IL6ST, OPRK1, SARS1, PRAM1, MIB2, CSF1R, ADAMTS1, ANGPT2, KIF1B, ATL1, SOS1, SMAD2, IL5, EYS, PTN, QRICH1, ATG7, BMP7, FMOD, DNAJB4, HDAC5, CD44, DSC2, IBSP, NUDT6, MATN3, CXCL8, ADM, DGKQ, MMP28, UCHL1, MYBPC3, TNFSF10, CKLF, MAP3K7, MMP2, SLC26A2, STXBP3, GFRA1, CMA1, IKZF1, FSIP2, BMP4, CNGB3, POU4F2, PREX1, GTF2H5, MANF, NOCT, MYH2, PDGFRB, SNAI2, WNT2, CSMD1, AQP1
Column: Table4.xlsx-Sheet1-HSs-Associated_Unique_Genes

Genes (42): SPP1, CCNA2, CCND1, GSK3B, PCNA, NR3C1, ESR1, CAV1, PPARG, IFNG, PTGS1, AKT1, IL1A, RUNX2, IL6, NCF1, IL1B, IL10, MCL1, MAOB, PPARD, TP53, THBD, SERPINE1, ICAM1, MYC, SOD1, PTGS2, HIF1A, MAPK8, PRKCA, MAPK1, NR1I3, KDR, GJA1, EGFR, BCL2, NFE2L2, ADRB2, RAF1, CDKN1A, BIRC5
Column: Table4.xlsx-Sheet1-Shared_Genes

Genes (36): PCNA, GSK3B, IL6, CAV1, IFNG, MAPK1, BIRC5, MYC, CCND1, NR3C1, RUNX2, IL1B, GJA1, SOD1, IL10, EGFR, PTGS2, TP53, ESR1, ICAM1, MAPK8, CCNA2, PRKCA, PTGS1, AKT1, BCL2, NCF1, PPARG, HIF1A, RAF1, IL1A, MCL1, NFE2L2, CDKN1A, KDR, SPP1
Column: Table5.xlsx-PPI_tsv_default_node-name

Paper: PMC12364944
